Paper: PMC5994609
Gene lists read by software from the paper's tables and supplementary files (Rummagene). Names were converted to human gene symbols, whatever the organism studied; row order is not kept.

Column: v1.xml-Appendix_Table_2-South
Genes (9): AR, BSG, CASP4, COX5A, DCX, ERMAP, FLT3LG, KY, MTR
